Paper: PMC7289438
Gene lists read by software from the paper's tables and supplementary files (Rummagene). Names were converted to human gene symbols, whatever the organism studied; row order is not kept.

Column: pone.0234578.s004.xlsx-Sheet1-UCSC_RefGene_Name
Caption: methylation (paired t-test, PFDR < 0.05) following dietary intervention (Fig 6A, bottom-right quarter and **S4 Table**)  List of loci in Fig 6A, bottom-right quarter.(XLSX)  Click here for additional data file
Genes (15): GRIN2D EPHA8 MRAS NR2C2AP RBPJL OLFML2A SRARP AMMECR1L PITPNM3 RNFT2 NAALADL1 GABBR2 ZNF747 LRRC25 NAA60

Column: pone.0234578.s005.xlsx-Sheet1-UCSC_RefGene_Name
Caption: were hypermethylated both in the vitamin-supplemented and PSD groups (Fig 6A, top-right quarter and **S5 Table**)  List of loci in Fig 6A, top-right quarter.(XLSX)  Click here for additional data file
Genes (18): ZNF26 KCNH5 GNB5 C4orf51 SLC35D1 CMBL TRIM31 UFC1 NUP85 ERC2 IDH3A ZNF70 CCDC106 COXFA4L3 PCLO CCDC138 STRA8 TCTN2

Column: pone.0234578.s002.xlsx-Sheet1-UCSC_RefGene_Name
Caption: differentially methylated positions (DMPs; PFDR < 0.05) in PSD at follow-up (Fig 3A and **S2 Table**)  714 significant differentially methylated positions.(XLSX)  Click here for additional data file
Genes (399): ZNF490 NUAK2 DTWD2 AK9 MICA MAPK10 LGALS12 KDM2B PTPRS HTR3B EFCAB6 GNB5 DNMT1 EPRS1 C1QTNF9B CRISP2 COXFA4L3 PRODH2 ASB1 MON1A CCL5 RUNDC1 SNX29 FSCN3 PITPNM3 HTT SP100 STAT1 EXD3 CEACAM18 GLMP TCF12 CHLSN SLFN12L PATE2 SLC8A1 KIAA0930 ADGRF5 MTCL2 OLFM2 EXOC3L2 ABR QTMAN ABLIM2 IQSEC3 CFAP251 BCO2 IL12RB1 ITGB4 LSG1 RPLP2 VPS52 SCN2B ZNF618 SLC35E2B MLXIPL POU6F2 CGREF1 LMOD2 HLA-DQA1 KCNH5 GLT8D1 C19orf25 COX4I2 VARS2 MYO9B RAB40C GALK1 EIF2AK2 FAM53B RNF187 MOB1A CIMAP2 NUP85 RPRD2 FCGRT CCDC138 ZDHHC5 LMNB2 FBXL4 PRDM14 RASA3 GSTP1 TSLP CLEC4C TRIM27 UBE2W CYP27A1 FLT1 RBM25 MTUS2 NID1 MAGI1 ICAM3 LTB CLPB MBTD1 MTMR12 SPHKAP TAPBP FAM170A CRX RBPJL MAN2B1 SLC35D1 CD2AP ZDHHC1 HIP1 MTSS1 ZNF230 C12orf42 EXOG EPHA8 PRKCG MS4A6A MCF2L TNXB PDPN OLFML2A PON2 LATS2 MMP21 DFFB PREB BLTP3B HSPA1L PLA2G4C PRAMEF22 ACOT7 DLG5 RNF216 PROCR OR1L3 METTL3 SLC28A2 PCLO TRA2B SHANK2 TMEM229B INPP5A MYMK TEKT3 JAKMIP1 PAQR6 FLT3 FERMT3 ERBB2 ZSCAN2 DSTN SLC25A40 IFNGR2 ST3GAL3 PPM1G SNAPIN PLEKHA6 NRP2 DTHD1 APBB1IP PRMT9 EFCAB9 CD37 FSD1 ANKRD11 TPD52 NLRP12 CS PCGF3 PPP1R14D TPD52L1 OPA3 NRIP2 TJP3 ARID3A ABCC10 UFC1 CDK5RAP1 MYOZ3 MGRN1 PDE4C DMRT1 PRMT7 NRCAM MICB IDH3A FAM20C KCNQ1 CHRNA3 COL22A1 NUDT4 PAIP2B GRM5 TEC IFT74 ZBTB20 GAK IRGC CRYBB3 CDHR2 VIL1 PER3 SLC44A2 STK32C SRARP RTN4 GNG7 ASIP COQ3 ZNF747 SSR1 ADPRHL1 DENND1A PTPRN2 HLA-G FBXW8 PRELP COL23A1 TBC1D8 KLK8 KLK10 MS4A6E SDC2 NANOG DNA2 SLC7A14 BSPH1 BAIAP2 CATSPER2 NEK4 LIX1 GREB1 GRIN2D ANAPC5 ZNF683 RALGPS1 HAMP EPC2 EFCAB3 GABBR2 CABP1 RAP1GAP2 ASF1B TP53BP2 SPIRE2 TEF EGFLAM PDZD8 USF3 VPS37B LRRC25 GATD1 ARRDC2 ZNF26 KCNG2 STX3 GULP1 RIC3 MRAS COG4 SLFN13 RABL6 PTGES ELK3 P3H4 NVL STRA8 MEF2A RASGRP1 RAD21 POTEF C4orf36 PTPN9 DPCD ERN2 TPTE2 ZNF70 KLC1 CRYBA4 KIR3DL2 MAD1L1 ADAMTS17 CTTNBP2 NAALADL1 TACC2 UBE2S CLCN7 CACYBP SLC9D1 CFHR2 NR2C2AP KLK6 ZC3H3 MPC1 GET1 TSPAN18 DHX32 KCNAB1 HABP2 UBE2D2 RNFT2 KDM1A PRELID3B CHI3L2 LAIR1 TP53RK OCA2 CD8A TRIM60 FBXO11 ORC2 GNG12 DNASE1L3 TCTN2 GRK2 FLT3LG NSL1 TMEM268 PKN3 FAM178B ENTREP2 UBXN10 MRPL52 CPA5 RTP5 DOC2A CMBL EPCAM IER3 ZNF789 CRCP WDR45B SNTB2 AMMECR1L SRPK2 PDIA5 TRIM31 CCDC68 INO80 CUL2 RAB27A SPMIP9 RPL31 CTBP2 NXNL2 HECW1 TSHZ2 KHDRBS1 TNFAIP8 CLIP1 ATP6V1F GNA12 ZNF461 PRKAR1B LPIN1 BMPR1A GPATCH1 GCM1 C1orf210 FANK1 NDUFA12 MVP NSRP1 FBXO46 RPAP1 ECH1 DPP8 RINT1 MCM4 ICMT C1orf159 GPN2 CCDC106 EHMT2 LOC391322 TBC1D9B GRAMD2B C4orf51 ANKRD33 MATN2 ATP2A3 LSM2 UTS2 DYNC2I2 MAPK7 ST3GAL2 ZZZ3 C19orf18 ERC2 NAA60 ZBTB46 THEM5 CAMK2A ZNF697 CRTAM FTO TRIM38 CSMD2 HSD17B7 SARDH RPS18

Column: pone.0234578.s006.xlsx-Sheet1-UCSC_RefGene_Name
Caption: methylation at 10 repetitive element loci increased significantly while one decreased significantly following supplementation (**S6 Table**)  Overlapped loci between PSD patients and dietary intervention study.(XLSX)  Click here for additional data file
Genes (6): SDC2 RBPJL TPD52 GSTP1 GNG7 GNA12
